Paper: PMC4747192
Source: Rummagene, which extracts columns of genes from supplementary tables. Genes are given as human symbols even where the study used another organism, and not in the table's order.

Column: oncotarget-06-41837.nxml--De-regulated_gene
Caption: differential gene expression between those sublines and parental cells. The dataset is available in GEO/GSE6**2**  List of the top 10 up-regulated and top 5 down-regulated genesIFI27OAS2DHX58CFBANKRD38PDZK1OAS1BST2IGFBP3IFI6PKIASLC47A1CGNL1EPHX1PGD
Genes (15): IGFBP3, BST2, PKIA, DHX58, OAS1, CGNL1, PGD, EPHX1, SLC47A1, IFI6, KANK4, PDZK1, OAS2, CFB, IFI27
